Paper: PMC11531845
Gene lists read by software from the paper's tables and supplementary files (Rummagene). Names were converted to human gene symbols, whatever the organism studied; row order is not kept.

Column: awae124_supplementary_data.pdf-4-DOK7
Genes (5): DOK7, DPAGT1, GFPT1, GMPPB, MUSK

Column: awae124_supplementary_data.pdf-20-Gene
Genes (8): CHAT, CHRNA1, CHRNB1, COL13A1, DPAGT1, LRP4, SLC5A7, TOR1AIP1
